Gene lists read by software from the paper's tables and supplementary files (Rummagene). Names were converted to human gene symbols, whatever the organism studied; row order is not kept.

Genes (44): CD14, GAPDH, ACTN1, HSP90AB1, CD81, HSP90B1, ANXA1, AHSG, ITGA3, ARRDC1, ALB, HSPA8, CYC1, CD82, MFGE8, HLA-A, SDCBP, MAPT, ARF6, ADAM10, TOMM20, COL12A1, ITGB2, LMNA, CD59, APOB, TFR2, TUB, FLOT1, TSG101, SDC1, LAMP1, TSPAN8, GOLGA2, CD5L, KRT18, BSG, CD47, EPCAM, IFNG, NT5E, EGF, CD55, VEGFA
Column: cells-13-00945.nxml-Table_2-MISEV_Category

Genes (6): LTF, AQP1, APOE, BAIAP2L1, LGALS3BP, LCN2
Column: cells-13-00945.nxml-Table_4-Protein

Paper: PMC11171984
